Paper: PMC10714474
Source: Rummagene, which extracts columns of genes from supplementary tables. Genes are given as human symbols even where the study used another organism, and not in the table's order.

Column: 12967_2023_4613_MOESM1_ESM.xlsx-Sheet1-Name
Caption: of human protein microarrays and the synthesis of biotin-bufalin are described above. Sealing buffer (**1**)  Additional file 1. An animal ethics certificate
Genes (265): ABO ABT1 ACOX3 ACTB ADD1 AGK AHCYL1 AK1 AKAP10 AKAP8L ALG9 AMBN ANXA2 APEX1 APOA1 ARAF ARF6 ARIH2 ARL2 ARL4D ARL6IP1 ASCC1 ATP6AP2 ATP6V1E1 B4GALT7 BBS10 BCKDK BFAR BLTP3B BMPR1A BNIP2 BOLL BUB1B C1orf94 C5AR1 CA8 CAMK1 CAMKK2 CAPN5 CAPRIN2 CBFA2T2 CCND1 CCNE2 CD320 CDC37L1 CDC50A CDNF CEBPZ CHI3L1 CHP1 CIRBP CKS2 CLASRP CLCN2 CLIC2 CLTRN CMSS1 COX11 CPNE5 CXCL10 DAG1 DAP3 DAZ2 DCAF6 DDOST DECR2 DERL1 DGCR6L DIRAS2 DNAAF2 DNAJB8 DTNBP1 EFHD2 EIF3E ELL3 ENO2 ENO3 EWSR1 FABP5 FAIM FAM131B FAM131C FAM3A FARS2 FAS FBXL13 FBXO6 FGFBP1 FGGY FIP1L1 FKBP1B FOXF2 FRMPD2 GDPD5 GINM1 GLO1 GMPR2 GPR85 GZMH H2BC21 HACD1 HAX1 HDDC2 HNF1B HOXB1 HPCA HPS1 HSFY1 HSPBAP1 IGIP IRF1 KLF7 KRTAP19-3 LARP4B LCP2 LIMK2 LTBR MAGEA1 MAGEA9 MAGEC2 MAPK3 MATK MCCC1 MCTS1 MEIS3 METTL17 MIER1 MITD1 MKNK1 MLLT11 MMP10 MPP1 MPPED2 MRS2 MYEOV MYOZ1 MZB1 NAPSA NCK2 NDUFS4 NDUFV1 NME2 NMT1 NTAQ1 NXNL1 NXPH3 ODAM PAFAH2 PARP11 PDGFD PDZD7 PECR PIP4K2C PKM PLGRKT PLPP2 PLPP3 PLXNA4 PPM1K PPP1CC PPP1R14A PPP1R8 PRELID2 PROM1 PRPSAP1 PRRC2B PSAP PSG4 PSMA3 PSMB4 PSMD9 PSME3IP1 PSPC1 PTPA PTPN11 PTPN6 PTPRA PTPRR PYHIN1 RAB14 RAB3B RAB3IL1 RAB40B RAB9A RABGEF1 RABL3 RACK1 RBKS RBM38 RCVRN RFC2 RFX4 RGR RITA1 RPL24 RPL36 RPL8 RPRD1A RPS4X RPS6KL1 RTCA S1PR1 SAA4 SDR42E1 SEC13 SEC22B SH3BGRL3 SH3YL1 SLAMF1 SLC25A31 SLC39A8 SLC44A4 SLC67A2 SNRNP27 SOCS5 SPACA9 SPAG16 SPTB SRD5A3 SS18L1 SSBP2 STRADB STXBP6 SULT1A1 TAGLN2 TAGLN3 TCF19 TGIF2 TGM1 TIAL1 TMBIM1 TMEM68 TMEM98 TNFAIP8 TOMM7 TPM3 TPPP3 TRA TRIM9 TSPAN32 TTLL3 TUBA1B TWSG1 URM1 USB1 VNN1 VPREB1 VPREB3 VSIG4 WBP2NL WDR55 WRAP53 YIPF3 YWHAE ZBTB3 ZCCHC7 ZFP36L1 ZNF174 ZNF226 ZNF26 ZNF548 ZNF557 ZNF671 ZRANB3 ZSCAN9
